Paper: PMC12344329
Gene lists read by software from the paper's tables and supplementary files (Rummagene). Names were converted to human gene symbols, whatever the organism studied; row order is not kept.

Column: sj-docx-1-sci-10.1177_00368504251367649.docx-0-Gene_Symbol
Genes (341): ABCB9, ACAD8, ADAMTSL2, ADORA3, AFG1L, AGPAT1, AHRR, AIFM1, AIMP1, AIMP2, ALG3, ALOX15, ANKRD55, AP1S1, AP5S1, APC2, APOA1, APOBEC3G, APOO, APOOL, ARID1B, ARMC1, ARMC12, ARPP21, ATG4A, ATP5F1B, ATP5F1C, ATP5PF, ATP6V1E1, ATP6V1H, BCAP31, BCL2L14, BDH1, BLK, BMP5, BRMS1L, BTLA, BYSL, C10orf67, C1GALT1C1, C2CD2, C4BPA, C8orf33, C8orf76, CACNA1H, CAMK4, CAMKV, CATSPERG, CAVIN4, CCDC24, CCL23, CCNE1, CCT4, CCT7, CCT8, CD163L1, CD2, CD24, CD3E, CD40LG, CD5, CD52, CD74, CD79A, CD8B, CD96, CDC40, CDC42BPA, CDCA7, CDH22, CDK8, CDKL3, CHCHD4, CHCHD7, CHGA, CHPF, CIBAR2, CLPTM1L, CLSTN1, COX18, COX7B, CPT1A, CRLS1, CTSW, CXCL14, CXCL16, CXCL2, CXCL9, CYB561, CYP24A1, CYP4F12, CYTIP, DACT2, DAPL1, DCTN2, DCTPP1, DERL1, DLG3, DLK2, DNAJC5, DOT1L, DRP2, DSTN, DTHD1, DYNLT1, EDAR, EGR3, ELAC2, ELOVL2, ELP1, EMC2, ENO1, ENTR1, ESRP1, FABP7, FAM181B, FDCSP, FIG4, FXYD7, GCGR, GDPD2, GFI1, GGCT, GNPNAT1, GPN3, GRAMD1C, GRIK2, GRPEL1, GTF2H5, HDAC2, HEPN1, HLA-DQB2, HRH2, HYAL4, ICOSLG, IFNG, IGF2R, IL18RAP, IL24, IL27RA, IMMT, INPP5A, ITGAE, ITK, IVL, IYD, JCHAIN, KDELR1, KIF21A, KLRB1, KRT14, KRT15, KRT17, KRT6B, LAMP2, LARP6, LMAN2, LRP11, LRRC2, LSMEM2, LYLDT1, MAGOHB, MAL2, MAP2K6, MAP4K1, MCTS1, MED27, MIA, MLX, MNMIP1, MORC4, MORF4L2, MROH7, MRPL18, MRPL49, MRPS28, MSRB1, MTDH, MTRF1L, MYBPC1, MYBPH, NALF2, NANOS1, NCOR2, NDUFAB1, NDUFAF4, NDUFAF6, NDUFV3, NEFH, NFKBIA, NIPAL2, NKAP, NME9, NRBP1, NUP43, NUPR1, NXNL2, OCRL, OR51E2, OTOF, P4HA2, PABPC3, PAFAH1B1, PAX7, PCMT1, PDCD2, PDCD6, PDP1, PDSS2, PDXP, PEX7, PGAM1, PGK1, PHGR1, PICALM, PIP4P2, PITRM1, PLAC8, PLAT, PLEKHA4, PLPP2, PNO1, PPARD, PPP1R14D, PPP2R5B, PRKAB2, PROM2, PRPF18, PRSS1, PRSS27, PSMD10, PSMD2, PSMD8, PTK2, PTPN11, PVR, PXDNL, QPRT, RAB1B, RAC2, RAPSN, RBP1, RBP7, REPS1, RGL4, RIDA, RIOX2, RLN2, RMDN1, RNASE10, ROPN1B, RORB, RPL14, RTL8A, RTN3, RTN4IP1, SCML4, SDAD1, SEC13, SEC61G, SEMA4G, SERAC1, SERPINA1, SETD7, SFTPD, SH2D1A, SHISAL2A, SKAP1, SLC16A2, SLC20A2, SLC22A11, SLC25A14, SLC25A32, SLC25A5, SLC27A6, SLC31A1, SLC35A2, SLC35C1, SLC6A3, SLC7A3, SLC7A5, SLFN12L, SNX12, SORBS1, SPECC1, SPIB, SPINDOC, STAR, STAT4, STC2, STEEP1, SURF4, SYCP3, TAF8, TAPBPL, TARS1, TBC1D24, TBX21, TCL1A, TCN1, TCP1, TESPA1, TF, TFB1M, TIMM8A, TIPE2, TMC7, TMC8, TMED9, TMEM242, TMEM31, TMEM65, TMEM70, TMIGD2, TMSB15A, TNFRSF13B, TNFRSF13C, TNFRSF14, TOGARAM2, TP53AIP1, TP53I11, TPD52, TPD52L2, TRAF3IP3, TRAT1, TRNT1, UBASH3A, UBE2A, UBE2V1, UGT3A2, UNC50, VDAC1, VSIG8, WASHC5, YWHAB, ZDHHC9, ZIC2, ZNF750, ZNF75D, ZPR1, ZSWIM3

Column: sj-docx-2-sci-10.1177_00368504251367649.docx-0-Gene_Symbol
Genes (304): ABAT, ABCG8, ACSF2, ACSL5, ADAMTS8, ADGB, ADGRE3, ADRA2B, AGA, AKT1S1, ALDH16A1, ANKRD42, AP1S1, ARMC12, ARMCX4, ASNS, ATP5F1D, ATP5MJ, B4GALT1, BBOF1, BCDIN3D, BLNK, BMPR1B, BRD10, BSG, C10orf67, C11orf52, C1QTNF5, C1QTNF9, C3orf18, CACNA1D, CACNG1, CACNG4, CACTIN, CASP7, CASP9, CCDC124, CCDC148, CCDC157, CCDC191, CCDC33, CCDC57, CCL22, CD79A, CD8B2, CENPW, CEP63, CERCAM, CFAP43, CFAP46, CFAP52, CFAP57, CFAP61, CFAP70, CFAP77, CHAC1, CIB3, CIBAR2, CIMAP3, CLDN34, COG4, COL13A1, COL18A1, COLGALT1, COQ10A, CPNE2, CSF3R, CST9L, CTRB2, CWF19L2, CXCL13, CXorf65, CYP1B1, CYTIP, DAPL1, DCAF1, DDX54, DGLUCY, DHRS13, DNAAF4, DNAAF6, DNAH6, DOCK6, DPCD, DPM2, DRC3, DTHD1, DTX3L, EFS, EGR3, ELOVL2, ELOVL5, ELOVL7, EN1, ENPP7, ERN2, ERP29, FAABTP, FAM107B, FAM184B, FANCF, FBXL18, FBXO36, FGB, FGG, FKBP5, FOXJ1, FOXS1, FSCN1, FZD9, GBP2, GCGR, GDAP1, GFI1B, GFM1, GNMT, GPA33, GRM4, GRPR, GSTM3, GSTO2, GTF3C5, HEBP2, HES4, HHAT, HIGD2B, HPX, HSD17B8, IDH3B, IFNG, IFT46, IL12B, IL20RA, IL5RA, KCNE4, KCNH7, KCP, KIAA2012, KIR2DL4, KLRC3, KRT222, LAX1, LETM1, LOXL2, LRRC3, LRRC75A, LRRN1, LRWD1, LSM7, LTBP1, LYST, LZIC, MAK, MAN1B1, MAPKAP1, MC1R, MED12, MINPP1, MRPS12, MRPS2, MS4A18, MYCBP, NCLN, NIBAN2, NIBAN3, NKAIN1, NKX6-1, NPPA, NTRK2, ODAD4, OSCP1, P2RY12, P2RY13, P2RY2, PANX2, PARD6A, PARP11, PCGF5, PDCD4, PDLIM5, PDZD9, PGF, PHYHIPL, PINX1, PIP4K2B, PKHD1L1, PLAAT4, PLAC8, PLEKHF2, PMFBP1, PNPLA6, PNRC2, POLR3D, PON1, PPEF2, PPP4R1, PRKAG1, PRKCQ, PRRG4, PSMD6, PSMG2, PVR, PXYLP1, PYDC1, QSOX2, RAB20, RAB34, RAB39B, RAB8B, RASGRP1, RBBP8NL, RBM3, RCN3, RIC3, RLN2, RNASE10, ROPN1L, RP1, RPGRIP1, RPL23A, RPS6KA5, RRAGB, RSPH1, RSPH4A, RYBP, S1PR3, SCT, SCUBE2, SDCBP2, SEC13, SEMA5B, SEMA6C, SEPTIN4, SERINC4, SERPINA3, SGPP2, SHQ1, SLAIN1, SLC12A1, SLC17A9, SLC22A10, SLC23A1, SLC45A3, SLC66A3, SMG6, SMG8, SMTNL1, SPATA17, SPATA4, SPCS1, SPEF1, SPEG, SPINDOC, SPTBN4, SPTSSB, SSH3, SSNA1, STAR, STC2, STX8, TAF10, TASOR, TBC1D24, TCL1A, TCTA, TENT5B, TLR10, TMEM14C, TMEM18, TMEM229B, TMEM242, TMEM26, TMEM80, TMPRSS7, TNFSF13, TNNI3, TRAF3IP2, TRDN, TREML4, TRPC4, TSC22D3, TTC34, TUBA3E, TUNAR, TUSC2, UBE2L6, UCP1, UGDH, UROC1, VKORC1, WDR38, WDR49, WDR93, WNK4, ZDHHC6, ZFP69, ZMYND10, ZNF107, ZNF138, ZNF19, ZNF287, ZNF578, ZNF589, ZNF816-ZNF321P

Column: sj-docx-3-sci-10.1177_00368504251367649.docx-0-Gene_Symbol
Genes (23): AP1S1, ARMC12, C10orf67, CD79A, CIBAR2, CYTIP, DAPL1, DTHD1, EGR3, ELOVL2, GCGR, IFNG, PLAC8, PVR, RLN2, RNASE10, SEC13, SPINDOC, STAR, STC2, TBC1D24, TCL1A, TMEM242
